Paper: PMC8758258
Source: Rummagene, which extracts columns of genes from supplementary tables. Genes are given as human symbols even where the study used another organism, and not in the table's order.

Column: 2152399.f1.docx-0-Target; 2152399.f1.docx-0-Target_1; 2152399.f1.docx-0-Molecular_docking_diagram
Caption: Supplementary Table 1: the binding site between the compounds and the targets  Click here for additional data file
Genes (7): XDH PPARA DPP4 ADRB2 HMOX1 OPRM1 MMP9

Column: ECAM2022-2152399.nxml--Target_gene
Caption: and the nodes were protein nodes. In this paper, the top ten protein nodes (**Table 2**)  Top ten action targets of degreeIL-6TP53MMP9MAPK8VEGFACCL2HMOX1MMP2RELAERBB2
Genes (10): IL6 TP53 ERBB2 CCL2 RELA HMOX1 VEGFA MMP2 MAPK8 MMP9
